Gene lists read by software from the paper's tables and supplementary files (Rummagene). Names were converted to human gene symbols, whatever the organism studied; row order is not kept.

Genes (52): ACKR1, ACTG2, AREG, C1QA, CCL13, CCL19, CCL22, CCR6, CD1C, CD2, CD8A, CFTR, CIMAP3, CLEC9A, CXCL8, DMBT1, EPCAM, FCGR3B, FCN1, FGFBP2, FOXP3, GJA4, HLA-DRA, IDO1, IGF2, IGFBP7, IL13, IL17A, IL23R, JCHAIN, KRT14, LILRA4, LY6D, MKI67, MMP7, MS4A1, MUC5AC, MUC5B, MYL9, NKG7, OGN, OXTR, PIEZO2, PRB1, PTGDS, RGCC, S100B, SERPINB3, TCF7, TFF3, TP63, TPSB2
Column: 41467_2024_53307_MOESM4_ESM.xlsx-Sheet1-Unnamed_1

Genes (51): ACTA2, ALDH1A1, ANGPTL7, BANK1, BPIFB2, C1QB, CCL17, CCL18, CCL20, CCL21, CD1E, CD3D, CD79A, CD8B, CNN1, COL10A1, CST3, CXCL1, CXCR1, DCN, DIO2, FOXI1, FOXJ1, GNLY, HEY1, IFITM3, IL1B, IL1RN, IL5, IL7R, KRT5, KRT8, KRT86, LYPD2, LYVE1, MYOM2, PRB3, RARRES1, RNASE1, SCGB3A1, SCT, SDS, TCL1A, TNFRSF4, TNFSF11, TOP2A, TPSAB1, TTR, VWA1, VWF, XCR1
Column: 41467_2024_53307_MOESM4_ESM.xlsx-Sheet1-Unnamed_2

Genes (5): CD3E, HLA-DPB1, KRT18, TCF7L1, TINAGL1
Column: 41467_2024_53307_MOESM4_ESM.xlsx-Sheet1-Unnamed_3

Genes (5): COL3A1, HLA-DPA1, MZB1, NCOR2, PIGR
Column: 41467_2024_53307_MOESM4_ESM.xlsx-Sheet1-Unnamed_5

Paper: PMC11496833
